Paper: PMC6742234
Gene lists read by software from the paper's tables and supplementary files (Rummagene). Names were converted to human gene symbols, whatever the organism studied; row order is not kept.

Column: pbio.3000418.s014.docx-0-Gene_name
Caption: calculated based on the ΔΔCt method. The information of the primers is available in **S3 Table**  Primer sequences used for real-time PCR in the study.(DOCX)  Click here for additional data file
Genes (10): CCL17 CCN2 CXCL12 CXCL16 GAPDH IL10 NOS2 SOCS1 SPP1 YAP1
